Paper: PMC13717486
Source: Rummagene, which extracts columns of genes from supplementary tables. Genes are given as human symbols even where the study used another organism, and not in the table's order.

Column: v1.xml-TABLE_1-Gene_symbol; v1.xml-TABLE_2-GeNorm; v1.xml-TABLE_2-BestKeeper; v1.xml-TABLE_2-Unnamed_5; v1.xml-TABLE_2-Unnamed_8; and 1 more
Genes (6): GAPDH, RPS9, RPS28, RPL32, RPL18, RPS18
